Paper: PMC6189326
Source: Rummagene, which extracts columns of genes from supplementary tables. Genes are given as human symbols even where the study used another organism, and not in the table's order.

Column: fgene-09-00455.nxml--Unnamed_3
Caption: highest –log10 (p-values) for each type of decomposed SNP effect are presented in Table **3**  Six most significant SNPs selected according –log10 (p-values) and their effects, using the full recursive SEM (SEM-A75) and MTM (MTM-A75)Candidate genesGRIN2AOLA1EPHA7–LOC422264LOC422265MAEAZNF385B
Genes (5): OLA1 MAEA ZNF385B GRIN2A EPHA7
